Paper: PMC7703903 (part 2 of 2)
Source: Rummagene, which extracts columns of genes from supplementary tables. Genes are given as human symbols even where the study used another organism, and not in the table's order.

Column: pone.0239189.s002.xlsx-gwasImpute2_ns132_grch38ens90b1-GENE
Caption: among the bias-corrected training set, compared to the standard protocol that predicted 2,881 genes (**S2 File**)  (XLSX)  Click here for additional data file
Genes (1850): A3GALT2, AASDH, ABAT, ABCA12, ABCA7, ABCC3, ABHD12B, ABHD14A, ABHD14B, ABHD4, ABI3BP, ABL2, ABLIM3, ABTB3, ACAA2, ACADM, ACAT1, ACCS, ACKR3, ACOT1, ACOT4, ACOX1, ACP5, ACP6, ACSF2, ACSM1, ACSM3, ACTA2, ACVR1B, ADAM15, ADAM32, ADAMTS1, ADAMTS13, ADAMTS19, ADAMTS3, ADAMTS9, ADAMTSL1, ADAMTSL3, ADARB2, ADAT1, ADCY10, ADCY3, ADCY6, ADGRD1, ADGRF1, ADH1A, ADH1C, ADH4, ADH6, ADHFE1, ADO, ADRA2A, ADSS2, AEN, AFAP1L1, AFAP1L2, AFG2B, AGAP9, AGPAT2, AHNAK2, AICDA, AIF1L, AK1, AK5, AKAP3, AKAP9, AKR1B15, AKR1C1, AKR1C2, ALB, ALCAM, ALDH1A2, ALDH2, ALDH8A1, ALG1L2, ALPK3, ALPP, AMACR, AMBN, AMDHD1, AMTN, ANKDD1A, ANKDD1B, ANKMY1, ANKRD22, ANKRD24, ANKRD30BL, ANKRD34C, ANKRD36, ANKRD36B, ANKRD44, ANKRD62, ANKRD7, ANKRD9, ANLN, ANO5, ANTKMT, ANXA5, AOAH, AOC1, AOPEP, AP3B2, AP3M1, AP3S2, APBA2, APIP, APOBEC3A, APOBEC3B, APOE, APOL4, APOL6, AQP2, AQP5, ARAP3, ARFGAP3, ARGLU1, ARHGAP25, ARHGAP28, ARHGAP29, ARHGAP40, ARHGEF19, ARHGEF25, ARHGEF26, ARHGEF39, ARID5B, ARL14EP, ARL16, ARL17B, ARL3, ARMC1, ARTN, ASCC1, ASNS, ASXL3, ATCAY, ATF6B, ATF7, ATF7IP2, ATIC, ATP12A, ATP13A2, ATP13A4, ATP13A5, ATP23, ATP2A2, ATP2B4, ATP5MG, ATP6V1A, ATP8A2, ATXN7L1, AURKC, AVPR1A, AZGP1, AZIN2, B3GLCT, B4GALT4, B4GALT7, BACE2, BAIAP2, BANF1, BARD1, BBOX1, BBS1, BBS2, BCAP29, BCAR3, BCAS3, BDH2, BEGAIN, BEND6, BET1L, BKGD, BLTP3B, BMI1, BMP8B, BNIP1, BOLA2-SMG1P6, BORCS5, BPIFA1, BPIFB1, BPIFC, BRD3, BRINP1, BRMS1, BTBD16, BTBD19, BTBD3, BTC, BTN3A1, BTN3A2, BTNL3, BTNL8, BUB1B, BYSL, C10orf95, C14orf39, C15orf40, C17orf75, C19orf18, C19orf33, C1GALT1, C1GALT1C1L, C1QC, C1QL3, C1QTNF4, C1orf141, C1orf232, C20orf96, C2orf76, C3, C3orf22, C3orf70, C4A, C4B, C4BPA, C4BPB, C4orf33, C5orf52, C8B, C8orf74, CA3, CACNA1I, CACNB2, CACNG4, CACUL1, CALB1, CAND2, CAPG, CAPN12, CAPN2, CAPN8, CAPN9, CARD10, CARF, CARS1, CASP8, CASTOR2, CAT, CATSPER3, CATSPERB, CBR1, CBR3, CBX8, CC2D2A, CCDC122, CCDC157, CCDC163, CCDC192, CCDC194, CCDC200, CCDC62, CCDC66, CCDC7, CCDC70, CCDC73, CCDC80, CCDC82, CCDC85B, CCDC9B, CCHCR1, CCL21, CCL24, CCNB1IP1, CCNI, CCNJL, CCSER1, CCT6B, CCT8, CD151, CD177, CD200R1, CD200R1L, CD300LD, CD300LG, CD7, CDC16, CDC25A, CDC42SE1, CDC7, CDH19, CDH20, CDK1, CDK13, CDO1, CDR2L, CDRT4, CDT1, CDYL2, CEACAM1, CEACAM19, CEACAM7, CEBPZOS, CEL, CEND1, CENPK, CENPN, CEP131, CEP192, CEP55, CEP78, CERS4, CES2, CES5A, CFAP210, CFAP410, CFAP95, CFD, CFHR3, CFHR4, CHD9, CHI3L1, CHP1, CHPT1, CHRM3, CHRNA5, CHRNA7, CHRNG, CHST1, CHST11, CHST8, CHURC1, CIB2, CIBAR1, CIDEB, CILP, CIMIP1, CIMIP2B, CKAP2, CKB, CKMT1A, CKMT1B, CKMT2, CLCNKA, CLDN14, CLDN15, CLDN16, CLDN23, CLDN25, CLDN7, CLEC12A, CLEC18A, CLEC18C, CLEC2D, CLEC5A, CLIP3, CLPSL1, CLPTM1, CLSTN2, CLSTN3, CLTCL1, CNDP1, CNIH4, CNKSR1, CNTLN, CNTN1, COG3, COG5, COL28A1, COL2A1, COLEC11, COPG2, COPS7A, COPS9, COX7A1, CPA5, CPE, CPEB2, CPLANE1, CPLANE2, CPN2, CPNE1, CPPED1, CPS1, CPSF1, CPXM1, CRACR2A, CRAT, CREBL2, CREBZF, CRELD2, CRHR1, CROT, CRYBB2, CRYBB3, CRYBG1, CRYBG2, CRYGA, CRYL1, CRYZ, CSH1, CSH2, CSPG5, CST1, CTH, CTNNB1, CTSB, CTSE, CTSW, CTTNBP2, CUBN, CWC22, CYB5R2, CYBRD1, CYGB, CYP21A2, CYP27A1, CYP27B1, CYP27C1, CYP2D6, CYP2D7, CYP2F1, CYP3A7-CYP3A51P, CYP4B1, CYP4F11, CYP4F12, CYP4V2, CYTH2, CYTH3, DAAM1, DAB2IP, DAGLB, DBF4, DBF4B, DBNDD1, DCAF4, DCAF7, DCHS2, DCST2, DCSTAMP, DDIT3, DDX11, DDX25, DDX42, DECR2, DEFA3, DEFB108B, DEFB121, DEFB123, DEMA1, DENND2D, DERA, DGCR6, DGKE, DHRS7, DIRAS2, DLG5, DLK1, DMPK, DMRTA1, DNAH1, DNAH8, DNAJA3, DNAJC15, DNAJC27, DNER, DNHD1, DOCK9, DOP1B, DPM1, DPP10, DPP3, DPY19L2, DPYS, DPYSL4, DRC5, DRC8, DRD2, DRICH1, DSCAM, DSG3, DST, DTD1, DUOX1, DYDC2, DYNC1I1, DYNC1I2, DYNC2I1, E2F4, E2F5, E2F8, EAF2, EBPL, ECEL1, ECHDC3, ECI1, ECM2, ECT2, EFCAB13, EFCAB14, EFEMP2, EFHB, EGF, EGR1, EHBP1, EIF2A, EIF2AK2, EIF3C, EIF3CL, EIF5AL1, ELL, ELMO1, ELMO3, ELN, ELOVL7, ELP5, EMC9, ENDOG, ENO2, ENOSF1, ENTPD2, ENTPD5, ENTPD6, EPB41, EPDR1, EPHA2, EPHB6, EPS8L2, EQTN, ERAP1, ERAP2, ERBB2, ERCC1, ERMAP, ERMN, ERP27, ERVH48-1, ESF1, ESPL1, ESPNL, ESR2, ETHE1, EVC2, EVL, EZH2, F13A1, FABP1, FABP6, FADS1, FADS2, FAHD2A, FAM117A, FAM133B, FAM149A, FAM153A, FAM163B, FAM167B, FAM171A1, FAM171B, FAM174A, FAM180A, FAM186A, FAM187A, FAM221A, FAM228B, FAM25C, FAM3B, FAM53A, FAM86B2, FANCA, FANCG, FAT2, FAT3, FBLL1, FBLN5, FBXO10, FBXO27, FBXW10, FBXW5, FBXW7, FCER1G, FCGBP, FCGR3B, FCRL6, FDPS, FER1L6, FERMT2, FES, FEZ1, FGF14, FGFR4, FGGY, FHDC1, FHIP1A, FHIT, FHL2, FHL3, FKBP1B, FLACC1, FLG, FLYWCH1, FMO5, FN3K, FNIP2, FNTB, FOXI2, FOXJ2, FOXO6, FPGS, FPGT-TNNI3K, FRA10AC1, FRAS1, FRMD1, FRMD4B, FRS2, FRY, FSCB, FSTL1, FSTL4, FTO, FUT2, FUT8, FZD4, GAA, GABRR1, GAD1, GALM, GALNTL6, GALR3, GALT, GANAB, GAPT, GATM, GBP3, GBP7, GDI2, GEN1, GGH, GGT7, GIMAP1-GIMAP5, GINM1, GLIPR1L2, GLRX, GLUL, GM2A, GMCL2, GMEB2, GMPPB, GMPR, GNB3, GNG2, GNL3, GNLY, GNPNAT1, GNPTG, GOLGA6L10, GOLGA6L4, GOLGA8H, GOLGA8J, GOLGA8N, GOLGA8Q, GOLGA8R, GOLM1, GPAM, GPATCH4, GPLD1, GPNMB, GPR108, GPR153, GPR20, GPR63, GPX7, GRHL3, GRHPR, GRID2, GRIN1, GRIN2B, GRM2, GRXCR2, GSDMA, GSDMB, GSDMC, GSDME, GSK3B, GSTA1, GSTA3, GSTA5, GSTM1, GSTM3, GSTM4, GSTM5, GSTO2, GSTT2, GSTT2B, GTF2F2, GTF2H1, GTF2H2, GTF3C5, GTPBP10, GUCA1B, GUCY1B1, GUF1, GULP1, GUSB, GXYLT2, GYS1, H1-6, H2AC16, H4C4, HAAO, HABP2, HAPSTR1, HARBI1, HAUS4, HAUS8, HCST, HEATR3, HEATR4, HECW2, HELB, HELZ, HES5, HFE, HGFAC, HIBCH, HIGD2A, HIP1, HK2, HLA-C, HLA-DOB, HLA-DPA1, HLA-DQA1, HLA-DQA2, HLA-DQB1, HLA-DQB2, HLA-DRB1, HLA-DRB5, HLA-G, HLTF, HMCN2, HMGCS2, HMX1, HNRNPA1L3, HORMAD1, HORMAD2, HOXA2, HOXC4, HP, HPF1, HPR, HPX, HRCT1, HRNR, HSD17B12, HSD17B14, HSD17B3, HSD17B6, HSD3B7, HSF2, HSP90AB1, HTN3, HTR1F, HTR3B, HYAL1, HYAL4, IAH1, IAPP, IBTK, ICAM2, IDH1, IDH2, IFI27L2, IFITM3, IFITM5, IFNA16, IFNL1, IGFALS, IGFL1, IGFL3, IGHMBP2, IGLL1, IGSF10, IGSF5, IL11RA, IL17F, IL18RAP, IL1RN, IL33, IMMP2L, IMPA1, INO80B, INPP5B, IP6K3, IPO11, IQANK1, IQCB1, IQCF3, IQGAP2, IRAG1, IRAG2, IREB2, IRF5, IRX4, IRX6, ISYNA1, ITGA2, ITGA3, ITGB3BP, ITIH2, ITPA, IVD, IVL, IZUMO1, JAKMIP3, JARID2, JPH2, JTB, KANSL2, KATNAL2, KCNAB1, KCNC3, KCNE3, KCNIP4, KCNJ12, KCNK17, KCNMA1, KCNMB1, KCNMB4, KCTD8, KDM3A, KHDC3L, KHDRBS3, KHNYN, KIF18A, KIF1B, KIF5A, KLB, KLHDC8A, KLHDC9, KLHL17, KLK12, KLK14, KLK2, KLK9, KLKB1, KLRD1, KLRG1, KMO, KMT5C, KNOP1, KPNA7, KRABD3, KRI1, KRT12, KRT2, KRT20, KRT24, KRT31, KRT40, KRT71, KRT84, KRTAP3-1, KRTAP4-1, KYAT3, L3HYPDH, L3MBTL1, L3MBTL3, LAMB3, LAMTOR5, LATS2, LAYN, LBHD1, LCE1B, LCE1E, LCE5A, LCE6A, LCN12, LDLR, LDLRAD4, LEKR1, LFNG, LGALS2, LGALS7, LGALS7B, LGALS9B, LHFPL2, LHX6, LILRA2, LILRB1, LIMCH1, LIMS2, LIN28A, LIPM, LKAAEAR1, LLGL1, LLGL2, LMCD1, LMF1, LMO3, LONP1, LPA, LPCAT4, LRCH3, LRIT3, LRMDA, LRP1B, LRRC1, LRRC23, LRRC27, LRRC31, LRRC37A, LRRC37A2, LRRC43, LRRC53, LRRC70, LRRC74A, LRRCC1, LRRIQ3, LSMEM2, LSP1, LTBP1, LTK, LY75, LYZL4, MAB21L4, MAEL, MAFF, MAG, MAIP1, MANEA, MAP1LC3A, MAP1S, MAP3K9, MAP4, MAPK11, MAPK13, MAPK7, MAPK8IP2, MARCHF3, MARCHF5, MARS2, MARVELD1, MASP2, MAST1, MAST2, MCOLN2, MCOLN3, MCUR1, MDGA1, MED13, MED24, MED8, MEGF10, MEI4, MEIOSIN, MEPE, MERTK, MEST, METTL17, METTL21A, METTL27, METTL3, METTL4, MFAP3L, MFAP4, MFGE8, MGMT, MGST1, MGST3, MICA, MICB, MLC1, MLPH, MLX, MMP1, MMP24OS, MMP7, MMS22L, MNMIP1, MOBP, MOCOS, MPHOSPH6, MPPED2, MRC2, MRE11, MRM2, MROH1, MROH7, MRPL12, MRPL19, MRPL21, MRPL23, MRPL33, MRPL35, MRPL42, MRPL43, MRPS21, MRPS7, MS4A14, MS4A2, MS4A7, MSANTD2, MSMB, MSR1, MT1B, MT1G, MT2A, MTHFS, MTHFSD, MTIF3, MTMR2, MTMR3, MTO1, MTREX, MUC1, MUC20, MUC4, MUC5B, MUCL3, MVB12B, MYBPC1, MYCN, MYH14, MYLK4, MYMX, MYO10, MYO15A, MYO5A, MYO5B, MYOM1, MYOM2, MYRF, NAGK, NANS, NAP1L4, NAPEPLD, NAPRT, NAPSA, NAT2, NAV2, NBPF26, NBPF3, NBPF4, NBPF8, NCAPG2, NCF2, NDC80, NDE1, NDUFA3, NDUFAF5, NDUFAF7, NDUFB6, NDUFS2, NDUFV3, NECAP1, NEDD4L, NEK3, NEK4, NEK6, NELL2, NES, NEURL3, NFASC, NFKB1, NGFR, NIN, NIPAL1, NIPSNAP3A, NKAIN2, NKX1-2, NLE1, NLRC3, NME6, NMRK1, NNT, NOMO3, NOP14, NOP58, NOS1AP, NOXRED1, NPB, NPC1, NPFFR1, NPFFR2, NPIPB11, NPIPB12, NPIPB13, NPIPB2, NPIPB6, NPR1, NPTXR, NQO2, NRBP1, NRTN, NSA2, NSUN6, NT5C3B, NTMT1, NTRK3, NUB1, NUCB2, NUDT13, NUP107, NUP62, NUP88, NUTF2P4, NXNL2, OASL, ODAD4, ODF2L, OGDHL, OGFOD3, OGFRL1, OLFML3, OLIG1, OOSP2, OR1A2, OR2F1, OR2M3, OR2T5, OR51B2, OR51I2, OR56A4, OR5P3, OR6B2, OR7G3, ORMDL1, OSBPL5, OSBPL6, OTUB1, OTUD3, OVCA2, OXA1L, OXT, P2RX1, P2RY14, P3H2, PAAF1, PABPC1L, PADI1, PADI6, PALM2AKAP2, PALM3, PAMR1, PANX1, PARVB, PASK, PAX6, PAX8, PC, PCBP4, PCDHAC1, PCDHB13, PCDHB8, PCDHGA8, PCDHGC5, PCGF2, PCP2, PCSK6, PDAP1, PDCD5, PDCD6IP, PDE4C, PDE9A, PDGFB, PDRG1, PEPD, PEX11B, PEX11G, PEX6, PFKM, PFN3, PGD, PGLYRP4, PHGDH, PHLDB2, PI4KA, PIAS2, PIAS3, PIGH, PIGN, PIK3C2B, PILRA, PILRB, PINLYP, PIP5K1B, PIWIL2, PKD1L3, PKHD1L1, PKN1, PKN3, PKNOX1, PLA2G1B, PLA2G4E, PLA2R1, PLAAT1, PLCB1, PLCB2, PLCD3, PLCXD2, PLEC, PLEKHA4, PLEKHA5, PLEKHA6, PLEKHD1, PLGLB1, PLGRKT, PLIN1, PLOD2, PLTP, PM20D2, PNLIPRP1, PNMA8A, PNPLA7, POGLUT1, POLD2, POLD3, POLI, POLM, POLR1A, POLR1E, POLR2H, POLR2I, POMZP3, PON3, POTEI, POU5F1, PP2D1, PPA1, PPDPFL, PPFIA1, PPFIBP2, PPIAL4D, PPID, PPIL3, PPIP5K2, PPP1CB, PPP1R14B, PPP1R16B, PPP1R17, PPP1R1A, PPP4R3B, PPP4R4, PPP5C, PPWD1, PRDM12, PRDX2, PRKAA2, PRKAB1, PRKACA, PRKACB, PRKAR2A, PRKG1, PRKN, PROC, PRODH, PROM1, PRPF4, PRPH2, PRR35, PRR36, PRRG2, PRRT3, PRUNE2, PSAT1, PSCA, PSENEN, PSG4, PSG7, PSMB5, PSMB9, PSMC5, PSME1, PSORS1C1, PSPH, PSRC1, PTER, PTGER1, PTGR1, PTN, PTPN1, PTPN18, PTPRB, PTPRG, PTPRQ, PTRH1, PUS1, PUS10, PWP2, PYGL, PYROXD2, PZP, QDPR, QNG1, QTGAL, RAB11FIP1, RAB11FIP3, RAB14, RAB1A, RAB20, RAB3D, RAB3IL1, RAB6B, RABL2A, RAC1, RAD51C, RAPGEF1, RAPGEF3, RAPSN, RARRES2, RARS2, RASA4, RASGEF1B, RASGRF1, RASGRP3, RASIP1, RASL11B, RBL2, RBM44, RBM48, RBM6, RBP1, RBP7, RCAN2, RCAN3, RCC2, RCCD1, RD3, RDH5, REC8, REEP1, RELL1, RESP18, REXO2, RFFL, RFPL2, RFPL4A, RFPL4AL1, RFTN2, RFX7, RGMA, RGPD8, RGS14, RGS17, RGS18, RGS19, RHCE, RHD, RIC1, RIMS4, RIOX2, RMDN1, RND2, RNF169, RNF214, RNF215, RNF222, RNF8, RNPEP, ROBO3, ROCK2, ROPN1B, RPAIN, RPL10L, RPL12, RPL22L1, RPN1, RPS26, RPS27, RPS27A, RPUSD2, RRBP1, RRP15, RTKN2, RTN4RL1, RTRAF, RUFY1, RUNDC1, RWDD1, RYR3, S100A12, S100A13, S100P, SAA2-SAA4, SAAL1, SACK1A, SACK1C, SALL3, SALL4, SAP25, SASH1, SAXO2, SBF2, SBK1, SCAMP5, SCAP, SCAPER, SCGB1A1, SCIN, SCN4B, SCN5A, SCPEP1, SCRN2, SDC2, SEC14L2, SEC14L5, SEC31B, SELENBP1, SELENOW, SEMA4A, SEMA5A, SEPTIN3, SERHL2, SERINC2, SERPINA9, SERPINB10, SERPINB11, SERPINB3, SERPINB5, SERPIND1, SERPINE1, SERPINF2, SETD9, SFPQ, SFTA2, SFTPD, SFXN4, SGK2, SGSM3, SGTB, SH3BGR, SH3BP1, SH3BP5, SH3GL3, SH3GLB2, SH3YL1, SHC2, SHC3, SHF, SIGLEC11, SIGLEC12, SIGLEC16, SIGLEC9, SIGMAR1, SIM1, SINHCAF, SIRAL2, SIRPA, SIRPB1, SIRPB2, SIX1, SKI, SLA, SLC12A1, SLC13A3, SLC13A4, SLC16A10, SLC16A11, SLC16A14, SLC16A4, SLC16A6, SLC17A9, SLC18A1, SLC18B1, SLC22A1, SLC22A10, SLC22A16, SLC22A17, SLC22A31, SLC23A1, SLC25A1, SLC25A41, SLC25A51, SLC26A1, SLC26A4, SLC26A7, SLC28A2, SLC28A3, SLC2A10, SLC2A13, SLC2A4, SLC2A9, SLC31A2, SLC34A2, SLC35E4, SLC35F2, SLC35G2, SLC36A1, SLC39A10, SLC39A3, SLC43A2, SLC44A3, SLC44A5, SLC45A4, SLC46A1, SLC46A2, SLC46A3, SLC49A3, SLC4A10, SLC5A12, SLC5A7, SLC5A8, SLC5A9, SLC66A2, SLC6A15, SLC7A11, SLC9A8, SLC9C2, SLCO6A1, SLF1, SLFN12, SLIT2, SLURP1, SMAP1, SMARCE1, SMC1B, SMC6, SMCO1, SMIM31, SMKR1, SMN1, SMPD2, SMPDL3B, SMR3A, SMR3B, SMTNL1, SMURF1, SNRNP25, SNTB1, SNX16, SNX25, SNX32, SOHLH2, SORCS2, SORD, SOX18, SP6, SPACA6, SPAG1, SPAG4, SPAG8, SPARCL1, SPATA20, SPATA32, SPATA7, SPATC1L, SPDL1, SPG7, SPINK1, SPINK14, SPINK5, SPINK6, SPINK8, SPIRE2, SPMIP10, SPNS3, SPON2, SPPL2A, SPRED2, SPRING1, SPSB2, SPTBN5, SPX, SQLE, SRD5A2, SREBF1, SRGAP3, SRRM5, SRRT, SRSF12, SSH1, ST3GAL3, ST6GALNAC1, ST8SIA4, STAT5B, STEAP1, STEAP2, STK31, STOML1, STRA6, STRC, STX10, STXBP2, SUCLG2, SULT1A1, SULT1A2, SURF1, SURF6, SVIL, SVOP, SYDE2, SYN2, SYN3, SYNE1, SYNGR2, SYNGR4, SYT3, TACR1, TACSTD2, TADA2A, TAF1B, TAF4B, TAFA5, TAL2, TAMM41, TAP2, TAPBPL, TARM1, TAS2R19, TAT, TATDN2, TBC1D10C, TBC1D22B, TBC1D3L, TBC1D4, TBCK, TBR1, TBX1, TBX15, TBX4, TCERG1L, TCF7, TCIRG1, TCTN2, TDRD5, TESC, TF, TFPI, TFPT, TGFBR3, TGM5, THAP4, THEM4, THNSL2, THSD4, THUMPD2, TICRR, TIMELESS, TIMM10, TIMM22, TIMP3, TKT, TLCD2, TM2D3, TM4SF18, TM7SF3, TMBIM4, TMED9, TMEFF1, TMEFF2, TMEM106A, TMEM121, TMEM156, TMEM163, TMEM167A, TMEM171, TMEM176A, TMEM178B, TMEM179B, TMEM186, TMEM190, TMEM220, TMEM245, TMEM38B, TMEM40, TMEM44, TMEM45A, TMEM63C, TMEM80, TMPRSS11F, TMPRSS13, TNFAIP6, TNFRSF18, TNFSF10, TNFSF12, TNFSF12-TNFSF13, TNIK, TNNI1, TNNI2, TOLLIP, TOP1MT, TOX, TPD52L3, TPM2, TRAF3IP3, TRAPPC2L, TRAPPC4, TREH, TREM1, TRIM10, TRIM31, TRIM37, TRIM4, TRIM63, TRIM74, TRIM8, TRIO, TRIP6, TRMT9B, TRPC6, TRPV1, TSG101, TSPAN10, TSPAN12, TSPAN15, TSPAN32, TSPAN8, TTC12, TTC21A, TTC21B, TTC27, TTC39B, TTC7B, TTK, TTPA, TTYH2, TUBAL3, TUBD1, TULP2, TUSC3, TXNRD3, TYMP, TYW1, TYW1B, U2AF1L4, UAP1, UBA6, UBA7, UBAP2, UBC, UBE2D3, UBE2U, UBE2V2, UBL7, UBTD1, UBXN7, UCHL3, UFC1, UGT1A10, UGT1A6, UGT2B10, UGT2B28, UGT2B7, UGT3A2, ULBP3, ULK4, UMAD1, UNC13D, UNKL, UPK3B, UQCC6, URGCP-MRPS24, UROC1, USP17L2, USP35, USP6, VAMP5, VARS2, VAV2, VAX2, VCAN, VMAC, VNN2, VPS13C, VPS8, VRK3, VSX1, VWA3B, VWDE, VXN, WASF1, WASF3, WASHC1, WDR25, WDR27, WDR5, WDR53, WDR6, WDR72, WDR88, WDR97, WDSUB1, WFDC3, WFDC6, WIF1, WIPI1, WNK2, WNT8B, WRN, WWOX, XBP1, XKR6, XKR9, XPO4, XRN1, XRN2, XRRA1, YBEY, YBX2, YIPF2, YY1, ZAN, ZBTB24, ZBTB3, ZC3H12C, ZC3H3, ZCWPW1, ZDHHC19, ZDHHC24, ZFAND2A, ZFP14, ZFP28, ZFP37, ZFP57, ZFYVE1, ZFYVE27, ZG16B, ZHX1, ZNF100, ZNF117, ZNF124, ZNF142, ZNF155, ZNF17, ZNF229, ZNF260, ZNF266, ZNF280D, ZNF317, ZNF335, ZNF34, ZNF354B, ZNF365, ZNF429, ZNF439, ZNF470, ZNF471, ZNF506, ZNF519, ZNF525, ZNF526, ZNF528, ZNF534, ZNF593, ZNF608, ZNF611, ZNF626, ZNF676, ZNF684, ZNF714, ZNF718, ZNF783, ZNF846, ZNF852, ZNFX1, ZNG1A, ZNHIT6, ZP3, ZSCAN23, ZWINT, ZYX
